Gene lists read by software from the paper's tables and supplementary files (Rummagene). Names were converted to human gene symbols, whatever the organism studied; row order is not kept.

Genes (13): CALCA, CXCL10, CXCL9, IL10, IL15, IL17A, IL2, IL4, IL5, IL6, IL7, IL9, VEGFA
Column: 40168_2024_1783_MOESM1_ESM.xlsx-Table_S5-Table_S5_Cytokine_and_chemokine_levels_in_the_ileum_of_gnotobiotic_mice_colonized_with_healthy_or_stunted_donor_microbial_communities

Paper: PMC11003143
